Paper: PMC12521880 (part 1 of 2)
Source: Rummagene, which extracts columns of genes from supplementary tables. Genes are given as human symbols even where the study used another organism, and not in the table's order.

Column: DNEU-85-0.nxml-TABLE_1-Gene_name
Genes (16): BRD3, EIF1B, GUCA2B, HBE1, LTN1, MRPS10, OTX2, PYGO1, RBM3, RUNX1T1, SDHAF4, SECISBP2L, SLC38A1, SP3, SSBP4, TNC

Column: DNEU-85-0.nxml-TABLE_2-Gene_name
Genes (17): ASS1, C1QL2, FABP9, GLB1L2, GPCPD1, MBP, MRPL16, NVL, PEX11B, PLP1, PRMT9, RBM7, RPGR, SLIT2, SNX29, SPP2, TPST2

Column: DNEU-85-0.nxml-TABLE_3-Gene_name
Genes (10): AFAP1L2, EIF4E, FYN, HSDL1, MAP2K1, MAPK10, SRSF1, SRSF3, SRSF4, SRSF5

Column: DNEU-85-0-s002.xlsx-Significant_proteins-Unnamed_2
Genes (594): AAGAB, AARS1, ABCA5, ABCD3, ABHD12B, ABLIM2, ACAD9, ACADSB, ACAP2, ACAT2, ACBD6, ACIN1, ACOT7, ACOT8, ACOX1, ACSS2, ACY1, ADAM22, ADAP1, ADGRB3, ADGRL2, ADGRL3, ADI1, ADNP, ADPGK, ADPRS, AFAP1L2, AFTPH, AGO2, AIDA, AK3, AKAP12, AKAP8L, ALDH2, ALDH6A1, ALYREF, ANKFY1, ANKRD10, ANKS1B, AP1G1, AP2A2, AP2M1, AP3M1, APAF1, APLP2, APP, APPL2, ARFGAP1, ARHGEF12, ARID2, ARPC5L, ASH2L, ASS1, ASZ1, ATG7, ATG9A, ATP1A2, ATP2B2, ATP5F1C, ATP5MG, ATP5PO, ATP6V1A, ATP6V1B2, ATP6V1D, ATP6V1H, ATP8A1, ATP8A2, ATPAF2, ATXN2, BCAS2, BCHE, BCL11B, BCL7A, BCL9L, BCLAF1, BRAF, BRD2, BRD3, C1QL2, CACNG2, CALB1, CARMIL1, CASK, CASP3, CBX1, CBX5, CCAR1, CCNY, CD59, CDC37, CDC42BPA, CDC73, CDH2, CDK17, CDK18, CDK2AP1, CEP170, CFAP298, CHAMP1, CHCHD3, CHERP, CHMP1B, CHMP4B, CHMP5, CIAPIN1, CKMT1B, CLASP1, CLIC6, CNNM2, CNP, CNTNAP1, COMTD1, COPB1, COPG2, COPS5, CORO2B, COTL1, COX11, COX15, CPNE8, CPOX, CRK, CRKL, CRYZ, CSDC2, CSDE1, CSK, CTDP1, CTIF, CTNNA2, CTNND1, CWC15, CYB5B, DBN1, DCAF7, DCTN2, DCTN3, DCUN1D5, DDX17, DDX39B, DDX5, DHCR24, DLGAP4, DMGDH, DMXL1, DMXL2, DNAJB2, DNAJC13, DNAJC8, DOCK1, DR1, DST, DYNC1I2, DYNLT3, ECHS1, EEF1AKMT2, EEF1B2, EHBP1, EIF1B, EIF3E, EIF4B, EIF4E, EIF4EBP1, EIF4G3, ELAVL1, ELAVL4, EMC2, EMC3, ENAH, ENDOG, ENOPH1, ENPP2, ENTPD5, EPB41, EPB41L1, ERC2, ERGIC1, EXOSC7, FABP9, FAM114A2, FASTKD2, FBLN1, FBXO7, FDFT1, FHIP2A, FKBP1B, FKBP8, FLAD1, FNBP1L, FNBP4, FRMD4A, FUBP1, FYN, GABPA, GABRB2, GAD2, GCAT, GDAP2, GDI1, GFAP, GFRA4, GGA1, GGCT, GGH, GIT1, GK2, GLB1L2, GLO1, GLUD2, GMFB, GMPS, GOPC, GORASP2, GPAM, GPC1, GPCPD1, GPR158, GRIN1, GRIP1, GSK3A, GSTA4, GSTK1, GUCA2B, GUCY1A1, HACD3, HADHB, HAGH, HBE1, HDGF, HDGFL3, HERC1, HERC4, HK1, HMG20A, HMGA1, HNRNPA1, HNRNPA2B1, HNRNPAB, HNRNPD, HNRNPDL, HNRNPH1, HNRNPH3, HNRNPM, HNRNPR, HOOK3, HSBP1, HSDL1, IDH2, IDI2, IFT122, IGF1R, IGF2BP1, IGF2BP3, IGF2R, IK, ILK, ISCA1, ISY1, IWS1, JUP, KDM1A, KHDRBS1, KHDRBS2, KHDRBS3, KHSRP, KIAA0930, KIFAP3, KLC1, LAMP2, LBR, LDHB, LMBRD1, LMNB1, LRRFIP2, LRSAM1, LSM14A, LSS, LTN1, LUC7L, LUC7L3, LYSMD2, MACROH2A2, MAGI1, MAGI2, MAN1B1, MAP2K1, MAPK10, MAPRE1, MARCKS, MATR3, MAX, MBP, MCM2, MCMBP, MDGA2, MED28, MEIS1, METAP1, MEX3A, MFN2, MGARP, MPP7, MPZL1, MRPL16, MRPL2, MRPL20, MRPL22, MRPL47, MRPL57, MRPS10, MSH2, MSH6, MTDH, MTHFD2L, MTPAP, MTSS1, MYEF2, MYL4, MYLK, NAA15, NACA, NAPB, NARS2, NASP, NCK1, NCKIPSD, NDUFA12, NDUFA9, NDUFAB1, NDUFAF4, NDUFB10, NDUFS3, NEFH, NES, NFASC, NGFR, NIF3L1, NIPSNAP2, NKAIN1, NKAPL, NOL4L, NOVA1, NRP1, NRP2, NSF, NSFL1C, NT5C3A, NT5DC2, NUCB2, NUCLEOLIN, NUDT21, NUDT9, NVL, NXF1, OGA, OLFM1, OMP, OPHN1, OSBPL1A, OSBPL2, OTUB1, OTX2, PADI3, PAF1, PAICS, PAK1, PALM, PANK4, PCIF1, PDCD5, PDCL3, PDPK1, PDXP, PDZD8, PEX11B, PGM3, PHF14, PIGG, PIP4K2A, PITPNA, PKP4, PLA2G7, PLCB1, PLP1, PLPP3, PMPCA, PNN, PNPLA6, POLB, POLD2, POLR2C, POLR2D, PPIE, PPIG, PPM1G, PPP1R1A, PPP2R2C, PPP4R1, PRCP, PREX1, PRKAR2A, PRKAR2B, PRMT9, PRPF40A, PSMA5, PSMC3, PSMD2, PSMD4, PSMF1, PTBP2, PTGES2, PTGES3, PTMA, PYGB, PYGO1, RAB11B, RAB15, RAB24, RAD21, RAD23B, RANBP3, RAP1GDS1, RBBP4, RBFOX2, RBM12, RBM15B, RBM22, RBM23, RBM3, RBM6, RBM7, RBMXL1, RCC1, RCN2, REX1BD, RIC8A, RNPS1, ROGDI, RPGR, RPL30, RPL35A, RPRD1B, RPRD2, RPS16, RPS3, RPS6KB2, RRM1, RSF1, RTCA, RTF1, RTN1, RUNX1T1, SAE1, SAFB, SAFB2, SAMD12, SARNP, SCGN, SCP2, SCRIB, SDHAF4, SEC24C, SECISBP2L, SEMA7A, SEPTIN8, SERBP1, SESTD1, SET, SF3A1, SFPQ, SFXN3, SGTA, SH3BGRL, SHROOM2, SIPA1L1, SLC12A5, SLC17A6, SLC19A1, SLC25A1, SLC25A13, SLC25A14, SLC25A24, SLC25A33, SLC25A4, SLC27A1, SLC35B2, SLC38A1, SLC4A10, SLC4A4, SLIT1, SLIT2, SMARCC2, SMARCE1, SMC2, SMNDC1, SMYD5, SNRPB2, SNX29, SORCS1, SP3, SPATA20, SPATS2L, SPP2, SPTB, SPTLC2, SRP9, SRSF1, SRSF11, SRSF2, SRSF3, SRSF4, SRSF5, SRSF6, SSBP4, ST8SIA3, STAM, STRAP, STXBP5, SULT4A1, SUMO1, SUMO2, SUPT6H, SYNCRIP, SYNJ1, TAF15, TAOK1, TBCC, TCERG1, TCOF1, TCP11L1, THSD7A, THY1, TIAL1, TLE1, TLN2, TM2D3, TMEM11, TMEM120A, TMEM132A, TMEM163, TMEM167B, TMEM63C, TMEM70, TMPO, TMT1A, TNC, TP53BP1, TP53I11, TPD52, TPST2, TRA2A, TRIM2, TRIM3, TRMT11, TRMT1L, TSC22D1, TTC27, TTC7B, U2AF1, UAP1L1, UBA2, UBE2J1, UBQLN4, UCHL3, UGP2, UNC5D, UNK, UPP1, UQCC1, UQCR10, UQCRC2, USP4, VCAN, VPS26A, VPS33A, VPS33B, VPS37B, WAPL, WASHC2C, WBP11, WDR11, WDR45B, WDR7, WDR91, WTAP, YLPM1, YOD1, YPEL5, YWHAE, ZC3H8, ZCCHC17, ZMYND8, ZNF326, ZNRD2

Column: DNEU-85-0-s002.xlsx-Myelin_associated_proteins-Unnamed_2
Genes (30): ACOT7, ASS1, ATP1A2, ATP2B2, ATP6V1A, ATP6V1B2, CNP, CNTNAP1, DCTN2, EEF1B2, FABP9, GDI1, GFAP, HK1, LDHB, MBP, MPZL1, MYEF2, NAPB, NEFH, NFASC, NSF, PITPNA, PLCB1, PLP1, RAB15, SEPTIN8, THY1, TNC, YWHAE

Column: DNEU-85-0-s004.xlsx-unique_proteins_Stepler_et_al-Supplementary_table_S2_proteins_uniquely_identified_in_Stepler_et_al
Genes (1352): AARS1, ABCB10, ABCC1, ABCC3, ABCD4, ABHD17A, ABHD18, ABI1, ABITRAM, ABTB1, ACAD11, ACBD4, ACOT4, ACOX2, ACP6, ACSL5, ACTBL2, ACVR2B, ADAMTS17, ADAR, ADCK1, ADGRA3, ADH4, ADISSP, ADPRS, ADSS1, ADSS2, AFG2A, AGBL4, AGGF1, AIMP2, AKAP13, ALAD, ALAS1, ALG1, ALG2, ALG5, ALG6, ALKBH5, AMBRA1, AMOTL2, AMY1A, ANAPC13, ANKHD1, ANKRD11, ANKRD13A, ANKRD31, ANKRD49, ANKRD54, ANKS3, ANKZF1, ANLN, ANPEP, ANTKMT, APBA3, APBB1IP, ARAP3, ARFRP1, ARG2, ARHGAP11B, ARHGAP19, ARHGAP26, ARHGAP29, ARHGAP40, ARHGAP45, ARHGAP8, ARHGEF16, ARHGEF17, ARID3A, ARID3B, ARL13B, ARL14EP, ARL6, ARL6IP4, ASPG, ASPM, ASTL, ATAD2, ATAD5, ATF7, ATG12, ATG14, ATIC, ATM, ATOX1, ATP13A3, ATP5MC2, ATP6V0A2, ATP6V0A4, ATPSCKMT, ATR, ATRIP, ATXN2L, ATXN3L, ATXN7L3, AURKB, AXIN1, B4GALT4, B9D2, BABAM2, BACH1, BANF1, BAP1, BARD1, BAZ1B, BAZ2B, BBS2, BBS7, BBS9, BBX, BCAP31, BCDIN3D, BCL10, BEND3, BET1L, BIRC5, BLOC1S4, BLOC1S6, BLZF1, BMS1, BORA, BRAT1, BRCA1, BRD1, BRD8, BRF1, BRIP1, BRIX1, BSDC1, BUB1, BUB1B, BUD23, C19orf25, C1GALT1, C3, C4A, C4BPA, C9orf85, CA5A, CABIN1, CACTIN, CALCOCO2, CALM1, CAMKK1, CAMKV, CAND2, CASP1, CASP6, CASP7, CASP8, CASTOR2, CC2D1A, CC2D2A, CCDC102A, CCDC117, CCDC174, CCDC59, CCDC61, CCDC88B, CCDC97, CCNA2, CCNB2, CCNB3, CCND1, CCNH, CCNL1, CCNL2, CCNYL1, CCPG1, CD2AP, CD40, CDC20, CDC27, CDC34, CDC42EP1, CDC45, CDCA2, CDCA3, CDCA7L, CDCA8, CDH1, CDK10, CDK13, CDK5RAP1, CDK8, CDKAL1, CDON, CDR2, CDYL, CECR2, CELSR2, CENPC, CENPE, CENPF, CENPK, CENPT, CEP135, CEP295, CEP350, CEP55, CEP83, CEP85, CEP95, CERT1, CFAP210, CGNL1, CHAF1A, CHAF1B, CHD1L, CHD7, CHDH, CHEK1, CHFR, CHPF2, CHRAC1, CHRD, CHST3, CHTF18, CIB4, CIP2A, CKAP2L, CKAP4, CLEC16A, CLK4, CLMN, CLSPN, CMSS1, CNEP1R1, CNOT8, COA7, COG7, COG8, COX16, CPLX3, CPM, CR1L, CRB2, CRCP, CREM, CRYBG2, CSAD, CSNK2A2, CST3, CTNNAL1, CTSA, CYB5R1, CYBRD1, CYP26C1, CYP27C1, DCAF11, DCAF13, DCAF15, DCLK2, DCLRE1C, DCUN1D2, DDAH1, DDO, DDR1, DDTL, DDX23, DDX24, DDX28, DDX31, DDX4, DDX49, DDX51, DDX52, DDX54, DDX55, DDX59, DENND11, DENND2B, DENND2D, DENND4C, DEPDC1, DEPDC1B, DEPDC5, DERA, DES, DGKQ, DHX33, DHX35, DHX37, DIMT1, DIRAS2, DIS3L, DLGAP5, DNAAF10, DNAJC1, DNAJC24, DNMT3B, DOK1, DPCD, DPYD, DPYS, DQX1, DROSHA, DSCC1, DSG2, DTD2, DTNBP1, DTX3L, DUS1L, DUS2, DUS4L, DUSP6, DYNLL1, DYSF, E2F4, E2F5, E2F6, E2F8, EAPP, EARS2, ECE1, ECSIT, ECT2, EDEM1, EDEM3, EDRF1, EED, EEF1AKMT2, EEF1B2, EEF2K, EEF2KMT, EEIG1, EIF2AK1, EIF2AK3, EIF2AK4, ELF1, ELF2, EMB, EMG1, ENOX2, ENPP3, ENTPD4, ENTR1, EPC2, EPCAM, EPHA2, ERAL1, ERCC3, ERCC4, ERCC6, ERCC6L, ERI1, ERMP1, ERO1A, ESCO1, ESF1, ESPL1, ESRP1, ESRP2, ETV6, EXO1, EXOSC3, EXT2, EYA2, EYA3, EZH2, FAM110C, FAM133B, FAM13A, FAM32A, FAM89A, FANCB, FANCG, FANCI, FARSA, FAU, FBLIM1, FBN2, FBXL12, FBXO31, FBXO9, FBXW5, FBXW9, FCF1, FERMT1, FGD5, FGFR1, FGFR1OP2, FHIP1B, FHIP2A, FHL3, FHOD1, FHOD3, FIGNL1, FIGNL2, FIP1L1, FKBP1A, FLNA, FLOT1, FOXD3, FOXK1, FRMD1, FRZB, FST, FUS, G2E3, GALNT11, GALNT6, GARRE1, GAS2L1, GATA4, GATA6, GATAD1, GBP1, GCC1, GEMIN6, GEN1, GET3, GFOD2, GFPT2, GGA2, GID4, GINS3, GIT2, GJC1, GKAP1, GLA, GLE1, GLI2, GLI3, GLMP, GLT1D1, GMEB1, GMEB2, GMNN, GNAS, GNL2, GNPNAT1, GNPTG, GPATCH1, GPATCH8, GPKOW, GPRC5C, GPRIN1, GRB10, GREB1L, GRIPAP1, GRTP1, GSDMA, GSE1, GSTCD, GTF3A, GTF3C1, GTF3C3, GTF3C4, GTF3C6, GTSE1, GUK1, GXYLT1, GYG2, H1-8, H2AZ2, H6PD, HAPLN1, HAPSTR1, HARS1, HARS2, HAUS1, HAUS2, HAUS3, HAUS6, HAX1, HDAC7, HDAC8, HDHD5, HELB, HELLS, HELZ, HEMK1, HERPUD2, HIC2, HIRA, HJURP, HMCN1, HMG20B, HMGA2, HNRNPH2, HPDL, HPS3, HPS5, HS1BP3, HSCB, HSF1, HSF2, HSPBP1, HTD2, HUNK, HUS1, HYCC1, HYKK, HYLS1, HYOU1, IBA57, ICE1, ICE2, IDUA, IFNAR1, IFNGR1, IFT172, IFT20, IFT25, IFT52, IFT54, IFT57, IFT80, IGDCC3, IGDCC4, IGSF9, IKBKB, ILF3, ILRUN, IMP3, IMPACT, INCENP, ING1, INO80, INO80B, INO80C, INPP5B, INTS6, INTS8, IRF3, ITFG2, ITGA4, ITPR2, IVNS1ABP, JARID2, JMJD1C, KANK1, KANSL1, KANSL1L, KANSL3, KARS1, KAT2A, KAT6A, KATNA1, KATNBL1, KBTBD8, KCTD20, KDM2A, KDM3A, KDM4A, KDM4B, KDM5A, KDM5B, KDM6A, KHDC4, KIAA0753, KIAA1217, KIF11, KIF13A, KIF15, KIF16B, KIF18B, KIF23, KIF2C, KIF4B, KIF7, KIN, KLHDC10, KLHL11, KMT2C, KMT2D, KNL1, KNOP1, KNSTRN, KPNA7, KRIT1, KRR1, KRT18, KRT19, KRT5, KRT7, KXD1, L3MBTL2, L3MBTL3, LAMA5, LBH, LCOR, LDLR, LEMD3, LENG8, LIG1, LIG4, LIN28A, LIN28B, LIN54, LMBR1, LMO1, LOXL1, LPCAT2, LPCAT3, LRCH3, LRIF1, LRIG1, LRP2, LRP4, LRP6, LRRC8D, LRRN4, LSG1, LSM11, LTV1, LYAR, LYRM1, LYRM9, MAD2L1BP, MAGT1, MALT1, MAN1C1, MAN2A1, MAP2K5, MAP3K21, MAPK11, MAPK13, MAPK6, MAPKAP1, MAPKAPK3, MARF1, MARK2, MARS2, MASTL, MAT2A, MBD4, MBIP, MBTD1, MBTPS1, MCAM, MCC, MCM10, MCRS1, MCUB, MCUR1, MEAF6, MED10, MED13L, MED19, MED27, MELK, MEPCE, MEST, METTL5, MEX3D, MFGE8, MGA, MGME1, MICAL2, MICU2, MIER1, MIER2, MIS18A, MIS18BP1, MITD1, MKI67, MKRN1, MLH1, MLLT10, MMS22L, MN1, MOGAT2, MOV10, MPHOSPH6, MRPL34, MRPL51, MRPL54, MRPL9, MRPS18C, MRPS28, MRPS33, MRTO4, MSANTD4, MSL1, MSL2, MSL3, MT-ND5, MTA3, MTARC1, MTERF3, MTF2, MTFP1, MTFR1, MTG1, MTG2, MTHFD2, MTHFR, MTHFSD, MTM1, MTMR10, MTMR12, MTO1, MTRF1, MTRR, MUC6, MYL3, MYNN, MYO18A, MYO19, MYO1A, MYO1E, MYO9B, MYOF, NAA50, NAALADL2, NAB2, NADK, NAMPT, NBEAL1, NCAPD3, NCAPG2, NCAPH, NCDN, NCOA2, NDC80, NDE1, NDUFA7, NDUFAF5, NDUFB1, NDUFB7, NECAP2, NEDD1, NEIL1, NEK6, NEMP1, NET1, NFAT5, NFKB1, NFKB2, NFRKB, NFX1, NHERF1, NHSL1, NHSL3, NIBAN2, NIFK, NKTR, NLE1, NMI, NOC2L, NOC3L, NOL10, NOL12, NOL6, NOL7, NOL8, NOM1, NOP53, NOS1AP, NOTCH1, NPM2, NPRL3, NR2C1, NR2F6, NR6A1, NRBF2, NRBP2, NRDE2, NSD3, NSMAF, NSMCE2, NSRP1, NSUN5, NUAK2, NUBPL, NUDT15, NUF2, NUFIP1, NUS1, NUSAP1, NWD1, OBI1, ODF2, OGFOD3, OMA1, ORC1, ORC2, ORC4, ORC6, ORMDL3, OTUD6B, OTX1, OXNAD1, P2RX4, PABIR1, PABPN1, PACS1, PACSIN3, PAICS, PAK1IP1, PAN2, PANK1, PANK3, PAPPA, PARD3B, PARD6B, PARD6G, PARK7, PARP9, PARS2, PASK, PATJ, PATL2, PBK, PBX4, PC, PCGF6, PCNT, PDGFRL, PDP2, PDZRN3, PEDS1, PELI2, PEX13, PEX3, PFDN2, PGAP6, PGR, PHC1, PHF10, PHF13, PHF20L1, PHKA1, PHLPP2, PHTF1, PHYH, PIAS2, PIAS4, PIBF1, PIK3C2A, PIK3CB, PINX1, PIWIL1, PKIG, PKN3, PKP2, PLA2G4A, PLBD1, PLCH1, PLEKHA7, PLEKHF2, PLEKHG1, PLEKHJ1, PLEKHM1, PLEKHO2, PLIN3, PLIN5, PLK1, PLPP5, PMS1, PMS2, PNKP, PNPLA7, POLE, POLE2, POLE3, POLE4, POLG2, POLR1A, POLR1B, POLR1D, POLR1F, POLR3B, POLR3D, POLR3F, POLR3H, POMGNT1, POP4, POU2F1, PPAT, PPCDC, PPHLN1, PPIL2, PPIL4, PPP1R12C, PPP1R9B, PRDM15, PRIM2, PRKAB1, PRKAG1, PRKD1, PRKD3, PRORP, PRPF39, PRR14L, PRRC2C, PRTG, PRXL2A, PSMC3IP, PTBP3, PTCD1, PTER, PTGDS, PTPN14, PUM3, PUS3, PWWP3B, PYM1, QPCTL, QSER1, QTRT1, RAB11FIP1, RAB11FIP4, RAB2B, RAB31, RAB32, RABGGTA, RACGAP1, RAD18, RAD51, RAD54B, RAD54L2, RALGPS1, RANBP6, RAP2C, RARS1, RASA2, RASAL3, RASSF7, RASSF8, RAVER2, RB1, RBFA, RBL1, RBM24, RBM41, RBP4, RBP5, RBPMS, RBPMS2, RDH10, RECQL, RECQL5, RELA, REPS2, REXO1, REXO4, REXO5, RFWD3, RFX2, RFX7, RFXANK, RFXAP, RGCC, RHBDF2, RHEB, RHPN2, RIF1, RILPL2, RIOK1, RIPK2, RLF, RLIM, RMP64, RNASEH1, RNASEH2B, RNASET2, RNF10, RNF114, RNF115, RNF213, RNF216, RNF41, RNF6, RNF8, RNLS, ROCK1, ROR1, RPAP2, RPF1, RPL39, RPN1, RPP25L, RPP38, RPP40, RPRD1B, RPS19, RPS19BP1, RPS25, RPS4X, RPUSD4, RREB1, RRM2, RRP1B, RRP7A, RRS1, RSAD1, RSBN1L, RSL24D1, RSPH1, RSPRY1, RTEL1, RTF2, RTN3, RWDD2A, RXRA, SALL1, SALL4, SAMD11, SAMD4B, SAP18, SAP30, SAPCD2, SARAF, SASH1, SASH3, SASS6, SAV1, SCAF11, SCARA5, SCO1, SCYL3, SDAD1, SDK1, SDSL, SEC61G, SECISBP2, SEMA4G, SENP1, SEPSECS, SEPTIN6, SESN3, SETD6, SETDB1, SETX, SFRP2, SFSWAP, SFXN2, SGF29, SH2D6, SHCBP1, SHISA2, SHQ1, SHROOM3, SIL1, SINHCAF, SIRT6, SIX5, SKA3, SKI, SKIC8, SKP2, SLBP, SLC11A2, SLC16A1, SLC16A10, SLC18B1, SLC25A11, SLC25A15, SLC25A26, SLC25A34, SLC25A42, SLC29A1, SLC2A9, SLC30A5, SLC30A6, SLC33A1, SLC34A2, SLC35D1, SLC36A1, SLC38A10, SLC38A9, SLC43A2, SLC4A1AP, SLC4A7, SLC66A3, SLC8A1, SLC9A1, SLX4, SLX9, SMARCAD1, SMC1A, SMC5, SMG8, SMTN, SMURF2, SNAPIN, SNRPB, SNTA1, SNUPN, SNX16, SNX7, SOAT1, SOWAHA, SOWAHC, SPAG5, SPART, SPATA13, SPC25, SPCS1, SPDL1, SPG11, SPICE1, SPINT1, SPP1, SPPL3, SPRYD3, SRBD1, SREBF2, SRFBP1, SRSF7, ST14, ST6GALNAC3, STBD1, STK11IP, STK24, STK40, STN1, STRA6, STX5, STXBP3, SUCO, SUMF1, SUPT20H, SUPT3H, SUPT7L, SURF2, SYF2, SYK, SYNE1, SYNJ2, SYNJ2BP, SYPL1, SZT2, TAB2, TACC3, TADA1, TAF11, TAF2, TAF3, TAF5, TAF5L, TAF6, TAF6L, TANGO6, TARBP1, TASOR, TATDN3, TBC1D12, TBC1D22A, TBC1D25, TBC1D7, TBL1X, TCF3, TCIRG1, TDG, TDP2, TEAD1, TEAD3, TERF2IP, TET1, TFAP2E, TFAP4, TFB1M, TFDP3, TGOLN2, THADA, THBS1, TIAM1, TICAM1, TIMELESS, TIMM21, TIMM50, TIPE1, TIPIN, TLCD1, TLE4, TLK1, TLK2, TMA16, TMBIM6, TMCO6, TMEM101, TMEM120B, TMEM131, TMEM131L, TMEM141, TMEM164, TMEM168, TMEM192, TMEM201, TMEM223, TMEM39B, TMEM9B, TMOD1, TMPRSS9, TNFRSF14, TNKS, TNNC1, TNNI1, TNNT2, TOB2, TOPBP1, TOPORS, TP53, TP53BP2, TP53RK, TPMT, TPX2, TRAF2, TRAF3IP2, TRANK1, TRIM13, TRIM23, TRIM24, TRIM54, TRIM71, TRIP13, TRIR, TRIT1, TRMT10A, TRMT44, TRMU, TRPC4AP, TRPM7, TRUB1, TRUB2, TSEN54, TSFM, TSG101, TSTD2, TTC14, TTC17, TTC28, TTC3, TTC38, TTC39A, TTF2, TTI1, TTK, TTLL4, TTLL8, TTYH1, TUBA1A, TUBA3E, TUBA4B, TUBAL3, TUBB2A, TUBB3, TUBGCP4, TUBGCP6, TUT4, TVP23B, TXNL4A, TYW1, U2AF2, UACA, UBAP1, UBE2E2, UBE2J2, UBE2R2, UBE2S, UBE2U, UBE3B, UBN2, UBOX5, UBR2, UHRF1, UIMC1, UMAD1, UNC13B, UNC5B, UPF3B, URB1, URB2, USP1, USP13, USP28, USP3, USP30, USP44, USP54, UTP11, UTP15, UTP20, UTP23, UTP25, UTP6, UVSSA, VNN1, VPS25, VPS37A, VPS54, WASHC1, WASHC5, WDFY2, WDHD1, WDR24, WDR35, WDR53, WDR55, WDR59, WDR6, WDR74, WDR75, WDR76, WEE1, WNT4, WWC2, WWOX, XPC, XPNPEP3, YEATS2, YIPF5, YJU2, ZBTB21, ZBTB32, ZBTB34, ZBTB46, ZBTB7A, ZC3H11B, ZC3H3, ZC4H2, ZCCHC2, ZCCHC9, ZDHHC13, ZFAND3, ZFC3H1, ZFP36L2, ZFX, ZHX2, ZIC3, ZMYM2, ZMYM3, ZNF143, ZNF212, ZNF236, ZNF276, ZNF277, ZNF280D, ZNF292, ZNF318, ZNF335, ZNF407, ZNF451, ZNF512, ZNF516, ZNF532, ZNF592, ZNF593, ZNF638, ZNF639, ZNF654, ZNF710, ZNF800, ZNF853, ZNG1A, ZNHIT3, ZNHIT6, ZSWIM8
